Paper: PMC9871816
Gene lists read by software from the paper's tables and supplementary files (Rummagene). Names were converted to human gene symbols, whatever the organism studied; row order is not kept.

Column: Table_1.docx-0-Glioblastoma_Section
Caption: two sections. No differences were found in MHC class I and class II antigens (**Supplementary Table 1**)  Click here for additional data file
Genes (8): HLA-B, HLA-DPA1, HLA-C, HLA-DRB1, HLA-DPB1, HLA-A, HLA-DQA1, HLA-DQB1
